Source: Rummagene, which extracts columns of genes from supplementary tables. Genes are given as human symbols even where the study used another organism, and not in the table's order.

Genes (11): CAMK2N1 FMNL2 G3BP1 LRIF1 NCK1 PALLD PCDHB1 RASGEF1B SBK2 STAB2 ZSCAN29
Column: 41598_2018_30325_MOESM2_ESM.xlsx-SuppTable4-Sig_Cytobands-Unnamed_192
Caption: Supplementary Tables 1-4-5

Genes (11): APBB3 ASAP3 CTTNBP2NL GALNT13 NDUFB4 RASSF6 SHISA7 TBC1D9 TMED7 TTBK2 VEZT
Column: 41598_2018_30325_MOESM2_ESM.xlsx-SuppTable4-Sig_Cytobands-Unnamed_193
Caption: Supplementary Tables 1-4-5

Genes (9): CDAN1 COX7B2 INKA2 ISOC1 METAP1 NDUFB5 NOSTRIN PNRC2 TNIP1
Column: 41598_2018_30325_MOESM2_ESM.xlsx-SuppTable4-Sig_Cytobands-Unnamed_194
Caption: Supplementary Tables 1-4-5

Genes (10): GNG12 GSX2 LYPD1 NBPF1 NKTR RACK1 SAR1B STRC TMEM131L ZCCHC8
Column: 41598_2018_30325_MOESM2_ESM.xlsx-SuppTable4-Sig_Cytobands-Unnamed_195
Caption: Supplementary Tables 1-4-5

Genes (10): DCTN4 DNAAF4 FHIP1A KYAT3 NECAP2 OGG1 SCYL2 SLC10A4 SLU7 TRIM2
Column: 41598_2018_30325_MOESM2_ESM.xlsx-SuppTable4-Sig_Cytobands-Unnamed_196
Caption: Supplementary Tables 1-4-5

Genes (9): CNOT6L DNAJC11 MZB1 OPA1 POLR3B RGS14 SBK3 TMEM167B XIRP2
Column: 41598_2018_30325_MOESM2_ESM.xlsx-SuppTable4-Sig_Cytobands-Unnamed_197
Caption: Supplementary Tables 1-4-5

Genes (12): AKR1B15 CLDN11 CLDN24 CNTNAP5 FGD6 OLFML3 OTUD7A PAIP2 RCC2 SEC24A SLC7A11 TECRL
Column: 41598_2018_30325_MOESM2_ESM.xlsx-SuppTable4-Sig_Cytobands-Unnamed_198
Caption: Supplementary Tables 1-4-5

Genes (11): AJAP1 AMIGO1 CDKL3 CFAP299 CPLX2 ERVV-2 FBLN7 NOCT OXTR SPRED1 WSB2
Column: 41598_2018_30325_MOESM2_ESM.xlsx-SuppTable4-Sig_Cytobands-Unnamed_199
Caption: Supplementary Tables 1-4-5

Genes (10): BBS5 FAM149A FAXDC2 LMOD2 MTFR1L NDUFA12 ODF2L P2RY1 PCDH12 PGBD4
Column: 41598_2018_30325_MOESM2_ESM.xlsx-SuppTable4-Sig_Cytobands-Unnamed_200
Caption: Supplementary Tables 1-4-5

Genes (10): CFAP210 CTNNBIP1 DIABLO ELAPOR1 EPGN FAM114A2 FAM13B FBXO8 MAPDA PAK2
Column: 41598_2018_30325_MOESM2_ESM.xlsx-SuppTable4-Sig_Cytobands-Unnamed_201
Caption: Supplementary Tables 1-4-5

Genes (9): ACMSD ANKS1B BRD8 CNTN3 EXD1 FAM53C FDCSP LRRC7 RSRP1
Column: 41598_2018_30325_MOESM2_ESM.xlsx-SuppTable4-Sig_Cytobands-Unnamed_202
Caption: Supplementary Tables 1-4-5

Genes (11): AGTRAP CHPT1 FAM168B FSIP1 NAP1L5 PCCB PPA2 PTBP2 REEP2 TCERG1 ZNF865
Column: 41598_2018_30325_MOESM2_ESM.xlsx-SuppTable4-Sig_Cytobands-Unnamed_203
Caption: Supplementary Tables 1-4-5

Genes (10): BTNL3 C2orf76 DAPP1 DNASE2B PCYT1A PITHD1 PRR16 RHOV TMCC3 ZNF816-ZNF321P
Column: 41598_2018_30325_MOESM2_ESM.xlsx-SuppTable4-Sig_Cytobands-Unnamed_204
Caption: Supplementary Tables 1-4-5

Genes (11): ACVR1C ADGRL4 COMMD10 COX18 DKK2 FAM227B HNRNPA0 MAN1C1 PDHB PITPNM2 STMP1
Column: 41598_2018_30325_MOESM2_ESM.xlsx-SuppTable4-Sig_Cytobands-Unnamed_205
Caption: Supplementary Tables 1-4-5

Genes (10): FRYL INTU LARS1 LMAN2 NIPAL3 NTN4 PFKFB4 SLC71A1 UBR1 UBR3
Column: 41598_2018_30325_MOESM2_ESM.xlsx-SuppTable4-Sig_Cytobands-Unnamed_206
Caption: Supplementary Tables 1-4-5

Genes (9): CXXC5 LYPD6 NAAA PATL2 PFN2 RBM15 SELENON SPINK5 TRPV4
Column: 41598_2018_30325_MOESM2_ESM.xlsx-SuppTable4-Sig_Cytobands-Unnamed_207
Caption: Supplementary Tables 1-4-5

Genes (9): COQ2 DCLRE1B LHX5 LPCAT4 LYPD6B RAPGEF6 SERPINI1 SOX30 ZAR1
Column: 41598_2018_30325_MOESM2_ESM.xlsx-SuppTable4-Sig_Cytobands-Unnamed_208
Caption: Supplementary Tables 1-4-5

Genes (11): ARFIP1 CCDC148 CCDC158 ERAP1 KIF3A PLA2G4F PLEKHG5 SERPINI2 SUDS3 TMEM229A WDR77
Column: 41598_2018_30325_MOESM2_ESM.xlsx-SuppTable4-Sig_Cytobands-Unnamed_209
Caption: Supplementary Tables 1-4-5

Genes (10): ACTR6 EPS8L3 KDM3B LRRC47 LRRC57 MGAT4B MYO3B PDLIM3 PIK3CA TMPRSS11A
Column: 41598_2018_30325_MOESM2_ESM.xlsx-SuppTable4-Sig_Cytobands-Unnamed_210
Caption: Supplementary Tables 1-4-5

Genes (10): B4GALT7 C12orf43 DISP3 HPGDS LRRC66 LYSMD2 PHAX PIK3CB TMEM37 VTCN1
Column: 41598_2018_30325_MOESM2_ESM.xlsx-SuppTable4-Sig_Cytobands-Unnamed_211
Caption: Supplementary Tables 1-4-5

Genes (10): KIF17 NOAZFP NUTM1 PLCD1 RBM27 SOWAHB SYNPO TTL TTLL7 VPS33A
Column: 41598_2018_30325_MOESM2_ESM.xlsx-SuppTable4-Sig_Cytobands-Unnamed_212
Caption: Supplementary Tables 1-4-5

Genes (10): CKAP2L EFCAB10 HES4 PLD1 RNF44 RPAP2 RSRC2 SLC10A6 SPOCK3 WDR72
Column: 41598_2018_30325_MOESM2_ESM.xlsx-SuppTable4-Sig_Cytobands-Unnamed_213
Caption: Supplementary Tables 1-4-5

Genes (8): ABLIM3 DENND2D GRHL3 HSD17B13 MRPS18C NUP37 PLOD2 ZNG1B
Column: 41598_2018_30325_MOESM2_ESM.xlsx-SuppTable4-Sig_Cytobands-Unnamed_214
Caption: Supplementary Tables 1-4-5

Genes (8): COPS4 DDX54 HMGXB3 IL22RA1 PLS1 SLC24A5 TMPRSS11F WLS
Column: 41598_2018_30325_MOESM2_ESM.xlsx-SuppTable4-Sig_Cytobands-Unnamed_215
Caption: Supplementary Tables 1-4-5

Genes (8): AADAT GNPTAB MIIP PLSCR1 PRTG RPF1 TBC1D9B ZCCHC10
Column: 41598_2018_30325_MOESM2_ESM.xlsx-SuppTable4-Sig_Cytobands-Unnamed_216
Caption: Supplementary Tables 1-4-5

Genes (9): ARHGAP26 B3GNT4 CELA2A GIN1 HSD17B11 PLXNA1 RAB6D SIKE1 SYT16
Column: 41598_2018_30325_MOESM2_ESM.xlsx-SuppTable4-Sig_Cytobands-Unnamed_217
Caption: Supplementary Tables 1-4-5

Genes (7): FSTL4 LEF1 PLXNB1 PRDM16 TCTN1 TRIM45 WDR55
Column: 41598_2018_30325_MOESM2_ESM.xlsx-SuppTable4-Sig_Cytobands-Unnamed_218
Caption: Supplementary Tables 1-4-5

Genes (9): ACSS3 ANKHD1 ANKRD13C ATP10B HERC5 PLA2G2F POLR2H PRR27 TSLIG3B
Column: 41598_2018_30325_MOESM2_ESM.xlsx-SuppTable4-Sig_Cytobands-Unnamed_219
Caption: Supplementary Tables 1-4-5

Genes (10): AMTN ARL6IP6 GASK1B N4BP3 NMNAT1 OGFOD2 PLA2G4D POU1F1 TMCO6 VANGL1
Column: 41598_2018_30325_MOESM2_ESM.xlsx-SuppTable4-Sig_Cytobands-Unnamed_220
Caption: Supplementary Tables 1-4-5

Genes (8): GOLGA8G KLHL23 PLAC8 PPARG ST6GALNAC5 TRIM36 VPS37B VWA1
Column: 41598_2018_30325_MOESM2_ESM.xlsx-SuppTable4-Sig_Cytobands-Unnamed_221
Caption: Supplementary Tables 1-4-5

Genes (9): BBS10 FAF2 GLDN GPR61 LARP7 PINK1 PPP1R2 RBM22 SLC38A11
Column: 41598_2018_30325_MOESM2_ESM.xlsx-SuppTable4-Sig_Cytobands-Unnamed_222
Caption: Supplementary Tables 1-4-5

Genes (9): EMCN FMN1 PPP2R3A PRAMEF1 RIOK2 SPRING1 SYDE2 WDSUB1 WWC1
Column: 41598_2018_30325_MOESM2_ESM.xlsx-SuppTable4-Sig_Cytobands-Unnamed_223
Caption: Supplementary Tables 1-4-5

Genes (9): FBXW11 MTHFD2L MYOZ2 NAA25 PCDHGC5 PRAMEF2 PRKAR2A UPP2 ZNF644
Column: 41598_2018_30325_MOESM2_ESM.xlsx-SuppTable4-Sig_Cytobands-Unnamed_224
Caption: Supplementary Tables 1-4-5

Genes (9): ACSL6 ASIC5 C1QL2 LRRC8C NADK PCDHGC4 PRKCD SLC8B1 USP50
Column: 41598_2018_30325_MOESM2_ESM.xlsx-SuppTable4-Sig_Cytobands-Unnamed_225
Caption: Supplementary Tables 1-4-5

Genes (10): AUNIP CEP290 FOXD4L1 GALNT7 JADE2 PCDHGB7 PRKCI PROK1 TEX9 TMEM150C
Column: 41598_2018_30325_MOESM2_ESM.xlsx-SuppTable4-Sig_Cytobands-Unnamed_226
Caption: Supplementary Tables 1-4-5

Genes (9): CCDC9B CFAP221 EFHD2 LARP1 NUDT9 PCDHGB6 PROS1 PSRC1 RNF34
Column: 41598_2018_30325_MOESM2_ESM.xlsx-SuppTable4-Sig_Cytobands-Unnamed_227
Caption: Supplementary Tables 1-4-5

Genes (8): AMER3 HARS2 MASP1 MMEL1 MTERF2 NUP54 PCDHGB5 TIPE3
Column: 41598_2018_30325_MOESM2_ESM.xlsx-SuppTable4-Sig_Cytobands-Unnamed_228
Caption: Supplementary Tables 1-4-5

Genes (10): ACAD10 CLDN22 CPLANE2 MTLN PCDHGB3 PSMD2 SHC4 STRIP1 UGT2A2 ZNF346
Column: 41598_2018_30325_MOESM2_ESM.xlsx-SuppTable4-Sig_Cytobands-Unnamed_229
Caption: Supplementary Tables 1-4-5

Genes (9): CERS6 CTXN2 GAR1 GLT8D2 NEXN OR4F5 PCDHGB2 PTH1R TNFAIP8
Column: 41598_2018_30325_MOESM2_ESM.xlsx-SuppTable4-Sig_Cytobands-Unnamed_230
Caption: Supplementary Tables 1-4-5

Genes (7): GEMIN5 KCTD10 METAP1D MUL1 PCDH18 PCDHGB1 PTPRG
Column: 41598_2018_30325_MOESM2_ESM.xlsx-SuppTable4-Sig_Cytobands-Unnamed_231
Caption: Supplementary Tables 1-4-5

Genes (7): HENMT1 NOL9 PCDHGA11 PCDHGA12 PTX3 USP44 USP53
Column: 41598_2018_30325_MOESM2_ESM.xlsx-SuppTable4-Sig_Cytobands-Unnamed_232
Caption: Supplementary Tables 1-4-5

Genes (6): AGMAT DUOXA2 GBP4 LRRTM2 PCDHGA10 SLC41A2
Column: 41598_2018_30325_MOESM2_ESM.xlsx-SuppTable4-Sig_Cytobands-Unnamed_233
Caption: Supplementary Tables 1-4-5

Genes (8): CCDC69 FAM47E GBP5 LRRIQ1 OTUD4 PCDHGA9 RAB5A SPOPL
Column: 41598_2018_30325_MOESM2_ESM.xlsx-SuppTable4-Sig_Cytobands-Unnamed_234
Caption: Supplementary Tables 1-4-5

Genes (8): CYP27C1 METTL25 MORN1 PCDHB5 PCDHGA7 RAF1 SSX2IP TET2
Column: 41598_2018_30325_MOESM2_ESM.xlsx-SuppTable4-Sig_Cytobands-Unnamed_235
Caption: Supplementary Tables 1-4-5

Genes (7): DCHS2 GPR157 NCKAP5 OLFM3 PCDHGA6 RAP2B TCHP
Column: 41598_2018_30325_MOESM2_ESM.xlsx-SuppTable4-Sig_Cytobands-Unnamed_236
Caption: Supplementary Tables 1-4-5

Genes (10): ARHGEF38 COQ5 DNAI3 ERVMER34-1 GOLGA8B GPR148 KLHL3 PCDHGA5 RARB SPSB1
Column: 41598_2018_30325_MOESM2_ESM.xlsx-SuppTable4-Sig_Cytobands-Unnamed_237
Caption: Supplementary Tables 1-4-5

Genes (8): CPTP EIF2AK4 HPF1 HVCN1 MAB21L3 PCDHGA4 RARRES1 TSPAN17
Column: 41598_2018_30325_MOESM2_ESM.xlsx-SuppTable4-Sig_Cytobands-Unnamed_238
Caption: Supplementary Tables 1-4-5

Genes (8): HERC6 OR4F3 PCDHGA3 RASA2 RBM43 SLC44A3 SRRM4 ZNF436
Column: 41598_2018_30325_MOESM2_ESM.xlsx-SuppTable4-Sig_Cytobands-Unnamed_239
Caption: Supplementary Tables 1-4-5

Genes (9): ATXN7L2 CCDC62 HAVCR1 MCUB PCDHGA2 RBP1 TAS1R2 UNC13C ZC3H6
Column: 41598_2018_30325_MOESM2_ESM.xlsx-SuppTable4-Sig_Cytobands-Unnamed_240
Caption: Supplementary Tables 1-4-5

Genes (6): ASB17 BANK1 CAPS2 CKMT1A OR4F16 RFC4
Column: 41598_2018_30325_MOESM2_ESM.xlsx-SuppTable4-Sig_Cytobands-Unnamed_242
Caption: Supplementary Tables 1-4-5

Genes (8): ACTL8 CYFIP2 LARP1B PCDHB15 RHO SERINC4 TYW3 UNC119B
Column: 41598_2018_30325_MOESM2_ESM.xlsx-SuppTable4-Sig_Cytobands-Unnamed_243
Caption: Supplementary Tables 1-4-5

Genes (8): C15orf62 CCNL2 ERICH3 PCDHB14 PKD2L2 SDAD1 SP5 USP30
Column: 41598_2018_30325_MOESM2_ESM.xlsx-SuppTable4-Sig_Cytobands-Unnamed_244
Caption: Supplementary Tables 1-4-5

Genes (6): BBS7 ESPN LRRIQ3 ORAI1 PCDHB13 UQCRQ
Column: 41598_2018_30325_MOESM2_ESM.xlsx-SuppTable4-Sig_Cytobands-Unnamed_245
Caption: Supplementary Tables 1-4-5

Genes (8): AFF4 LRRC39 NEIL3 PCDHB12 PHGR1 RNFT2 ROBO1 TAS1R3
Column: 41598_2018_30325_MOESM2_ESM.xlsx-SuppTable4-Sig_Cytobands-Unnamed_246
Caption: Supplementary Tables 1-4-5

Genes (7): ATAD3B DRAM2 FAM222A FBXW7 PCDHB11 PRELID1 ROBO2
Column: 41598_2018_30325_MOESM2_ESM.xlsx-SuppTable4-Sig_Cytobands-Unnamed_247
Caption: Supplementary Tables 1-4-5

Genes (7): CIMAP3 IL17B PCDHB10 PLEKHN1 RITA1 RPL15 TMEM144
Column: 41598_2018_30325_MOESM2_ESM.xlsx-SuppTable4-Sig_Cytobands-Unnamed_248
Caption: Supplementary Tables 1-4-5

Genes (7): C1orf162 FAM47E-STBD1 MAT2B PCDHB9 RPL24 TMA16 USP48
Column: 41598_2018_30325_MOESM2_ESM.xlsx-SuppTable4-Sig_Cytobands-Unnamed_249
Caption: Supplementary Tables 1-4-5

Genes (7): ANKRD13A NBPF3 PCDHB8 RPL29 SLC27A6 SYT6 UFSP2
Column: 41598_2018_30325_MOESM2_ESM.xlsx-SuppTable4-Sig_Cytobands-Unnamed_250
Caption: Supplementary Tables 1-4-5

Genes (7): NAV3 PCDHB7 RPL32 SAMD13 SLC25A33 SNX24 ZGRF1
Column: 41598_2018_30325_MOESM2_ESM.xlsx-SuppTable4-Sig_Cytobands-Unnamed_251
Caption: Supplementary Tables 1-4-5

Genes (7): AP1AR C1orf52 DDI2 MRPL22 PCDHB6 RPL35A TMEM116
Column: 41598_2018_30325_MOESM2_ESM.xlsx-SuppTable4-Sig_Cytobands-Unnamed_252
Caption: Supplementary Tables 1-4-5

Genes (7): LZIC MAML3 PCDHB1 PCDHB4 RPN1 TLCD4 UBE3B
Column: 41598_2018_30325_MOESM2_ESM.xlsx-SuppTable4-Sig_Cytobands-Unnamed_253
Caption: Supplementary Tables 1-4-5

Genes (7): BMP2K NBPF4 PCDHB3 PERM1 RYK TLX3 TMEM263
Column: 41598_2018_30325_MOESM2_ESM.xlsx-SuppTable4-Sig_Cytobands-Unnamed_254
Caption: Supplementary Tables 1-4-5

Genes (6): DDX60 KCNIP1 PCDHB2 RLIG1 SATB1 SLC30A7
Column: 41598_2018_30325_MOESM2_ESM.xlsx-SuppTable4-Sig_Cytobands-Unnamed_255
Caption: Supplementary Tables 1-4-5

Genes (6): ATXN7 CDKN2AIP IGSF21 MTRFR PCDHAC2 ZNF354C
Column: 41598_2018_30325_MOESM2_ESM.xlsx-SuppTable4-Sig_Cytobands-Unnamed_256
Caption: Supplementary Tables 1-4-5

Genes (7): BICDL1 CFAP74 IL23R ISOC1 PCDHAC1 POTEE SCN5A
Column: 41598_2018_30325_MOESM2_ESM.xlsx-SuppTable4-Sig_Cytobands-Unnamed_257
Caption: Supplementary Tables 1-4-5

Genes (7): KIAA2013 PCDHA13 PHOSPHO2 RPL26L1 SCN10A SDSL TMEM184C
Column: 41598_2018_30325_MOESM2_ESM.xlsx-SuppTable4-Sig_Cytobands-Unnamed_258
Caption: Supplementary Tables 1-4-5

Genes (6): DENND2C OSBPL8 PCDHA12 SAR1B SEC13 THAP3
Column: 41598_2018_30325_MOESM2_ESM.xlsx-SuppTable4-Sig_Cytobands-Unnamed_259
Caption: Supplementary Tables 1-4-5

Genes (8): ANKRD63 DRC10 GBP6 LRP2BP MRNIP PCDHA11 SEMA3F STPG1
Column: 41598_2018_30325_MOESM2_ESM.xlsx-SuppTable4-Sig_Cytobands-Unnamed_260
Caption: Supplementary Tables 1-4-5

Genes (9): ANKRD30BL CFAP107 DCTN4 DEPDC4 GOLGA8F PCDHA10 PDGFC PLPPR5 SETMAR
Column: 41598_2018_30325_MOESM2_ESM.xlsx-SuppTable4-Sig_Cytobands-Unnamed_261
Caption: Supplementary Tables 1-4-5

Genes (7): CCDC38 FBXO44 FNDC7 FSTL5 MZB1 PCDHA8 TRA2B
Column: 41598_2018_30325_MOESM2_ESM.xlsx-SuppTable4-Sig_Cytobands-Unnamed_262
Caption: Supplementary Tables 1-4-5

Genes (7): BDH2 JMJD7 NOPCHAP1 PAIP2 PCDHA7 SASS6 SHOX2
Column: 41598_2018_30325_MOESM2_ESM.xlsx-SuppTable4-Sig_Cytobands-Unnamed_263
Caption: Supplementary Tables 1-4-5

Genes (9): CDKL3 CFC1B FHAD1 HFM1 NEDD1 PCDHA6 PLA2G4B SI SMARCAD1
Column: 41598_2018_30325_MOESM2_ESM.xlsx-SuppTable4-Sig_Cytobands-Unnamed_264
Caption: Supplementary Tables 1-4-5

Genes (6): MEPE MZT2A PCDH12 PCDHA5 SIAH2 UBL4B
Column: 41598_2018_30325_MOESM2_ESM.xlsx-SuppTable4-Sig_Cytobands-Unnamed_265
Caption: Supplementary Tables 1-4-5

Genes (7): ALG14 FAM13B IKBIP PCDHA4 RBP7 ST6GAL1 STOX2
Column: 41598_2018_30325_MOESM2_ESM.xlsx-SuppTable4-Sig_Cytobands-Unnamed_266
Caption: Supplementary Tables 1-4-5

Genes (7): ACAP3 ASCL4 FAM53C PCDHA3 PRDM8 SKIL SPAG17
Column: 41598_2018_30325_MOESM2_ESM.xlsx-SuppTable4-Sig_Cytobands-Unnamed_267
Caption: Supplementary Tables 1-4-5

Genes (8): ABTB3 HIPK1 INTS12 PCDHA2 REEP2 RGPD8 SLC2A2 UBE2J2
Column: 41598_2018_30325_MOESM2_ESM.xlsx-SuppTable4-Sig_Cytobands-Unnamed_268
Caption: Supplementary Tables 1-4-5

Genes (8): ANKRD50 LRRC38 PCDHA1 POTEF PRR16 SLC44A5 SLC6A1 SPIC
Column: 41598_2018_30325_MOESM2_ESM.xlsx-SuppTable4-Sig_Cytobands-Unnamed_269
Caption: Supplementary Tables 1-4-5

Genes (5): AADACL3 ANO4 DDX41 RNF150 SLC6A6
Column: 41598_2018_30325_MOESM2_ESM.xlsx-SuppTable4-Sig_Cytobands-Unnamed_270
Caption: Supplementary Tables 1-4-5

Genes (7): ALKBH2 EPHX4 KLHL8 NOP16 PUSL1 RGPD6 SLC6A11
Column: 41598_2018_30325_MOESM2_ESM.xlsx-SuppTable4-Sig_Cytobands-Unnamed_271
Caption: Supplementary Tables 1-4-5

Genes (6): AKNAD1 B3GALT6 FOXN4 LARS1 PCDH10 SLC15A2
Column: 41598_2018_30325_MOESM2_ESM.xlsx-SuppTable4-Sig_Cytobands-Unnamed_272
Caption: Supplementary Tables 1-4-5

Genes (7): CFAP97 CXXC5 IFFO2 MCOLN2 NMUR2 SLCO2A1 SPPL3
Column: 41598_2018_30325_MOESM2_ESM.xlsx-SuppTable4-Sig_Cytobands-Unnamed_273
Caption: Supplementary Tables 1-4-5

Genes (7): AMDHD1 COL24A1 FEM1C FNIP2 HLTF NSG2 TPRG1L
Column: 41598_2018_30325_MOESM2_ESM.xlsx-SuppTable4-Sig_Cytobands-Unnamed_274
Caption: Supplementary Tables 1-4-5

Genes (7): C5orf15 GLIPR1L2 PRXL2B SHROOM3 SMARCC1 ST6GALNAC3 UIMC1
Column: 41598_2018_30325_MOESM2_ESM.xlsx-SuppTable4-Sig_Cytobands-Unnamed_275
Caption: Supplementary Tables 1-4-5

Genes (7): CDC42SE2 MYOM3 NEGR1 RAPGEF6 SH3RF1 SOX2 TMEM120B
Column: 41598_2018_30325_MOESM2_ESM.xlsx-SuppTable4-Sig_Cytobands-Unnamed_276
Caption: Supplementary Tables 1-4-5

Genes (7): CFAP251 KDM3B KLHDC7A MAGI3 METTL14 SSR3 TRPC7
Column: 41598_2018_30325_MOESM2_ESM.xlsx-SuppTable4-Sig_Cytobands-Unnamed_277
Caption: Supplementary Tables 1-4-5

Genes (7): ENOPH1 PHAX SST TAFA3 TSPAN19 VWA5B1 ZNF608
Column: 41598_2018_30325_MOESM2_ESM.xlsx-SuppTable4-Sig_Cytobands-Unnamed_278
Caption: Supplementary Tables 1-4-5

Genes (7): E2F7 EEIG2 KCTD16 OSTC RAB24 STAC UBXN10
Column: 41598_2018_30325_MOESM2_ESM.xlsx-SuppTable4-Sig_Cytobands-Unnamed_279
Caption: Supplementary Tables 1-4-5

Genes (6): ARHGEF19 IL21 NEK4 RBM27 SEMA6A SYPL2
Column: 41598_2018_30325_MOESM2_ESM.xlsx-SuppTable4-Sig_Cytobands-Unnamed_280
Caption: Supplementary Tables 1-4-5

Genes (6): ACTRT2 ARRDC3 CYB561D1 NEURL1B RXFP1 SYN2
Column: 41598_2018_30325_MOESM2_ESM.xlsx-SuppTable4-Sig_Cytobands-Unnamed_281
Caption: Supplementary Tables 1-4-5

Genes (7): FAM193B MIB2 PCDHB16 RAD9B SPCS3 TCTA ZNF326
Column: 41598_2018_30325_MOESM2_ESM.xlsx-SuppTable4-Sig_Cytobands-Unnamed_282
Caption: Supplementary Tables 1-4-5

Genes (6): BTBD8 CIROZ CRIPTO HMHB1 PHETA1 SCOC
Column: 41598_2018_30325_MOESM2_ESM.xlsx-SuppTable4-Sig_Cytobands-Unnamed_283
Caption: Supplementary Tables 1-4-5

Genes (7): CCDC18 PHF13 SIL1 SLC39A8 TFDP2 TMTC2 ZCCHC10
Column: 41598_2018_30325_MOESM2_ESM.xlsx-SuppTable4-Sig_Cytobands-Unnamed_286
Caption: Supplementary Tables 1-4-5

Genes (7): ARAP3 CCDC27 CDHR2 HHIP MYBPHL TFRC TMTC3
Column: 41598_2018_30325_MOESM2_ESM.xlsx-SuppTable4-Sig_Cytobands-Unnamed_287
Caption: Supplementary Tables 1-4-5

Genes (7): BARHL2 FBXL17 MYZAP NDST4 TGM4 WDR55 ZC3H11D
Column: 41598_2018_30325_MOESM2_ESM.xlsx-SuppTable4-Sig_Cytobands-Unnamed_288
Caption: Supplementary Tables 1-4-5

Genes (6): ALDH1L2 ANKHD1 ETNPPL SRARP TGFBR2 YTHDC2
Column: 41598_2018_30325_MOESM2_ESM.xlsx-SuppTable4-Sig_Cytobands-Unnamed_289
Caption: Supplementary Tables 1-4-5

Genes (7): GRAMD2B MIGA1 MRPL1 SLC2A7 SLC5A8 SPDL1 THPO
Column: 41598_2018_30325_MOESM2_ESM.xlsx-SuppTable4-Sig_Cytobands-Unnamed_290
Caption: Supplementary Tables 1-4-5

Genes (7): CALML6 ELOVL6 GBP7 PCYOX1L PPTC7 THG1L THRB
Column: 41598_2018_30325_MOESM2_ESM.xlsx-SuppTable4-Sig_Cytobands-Unnamed_291
Caption: Supplementary Tables 1-4-5

Genes (8): C1orf146 CCDC63 IFNLR1 LY75-CD302 NDNF SH3TC2 TIMP4 TMCO6
Column: 41598_2018_30325_MOESM2_ESM.xlsx-SuppTable4-Sig_Cytobands-Unnamed_292
Caption: Supplementary Tables 1-4-5

Genes (8): CCDC60 DIPK1A FAM43B FAT4 GALNT10 PHOSPHO2-KLHL23 TKT TXNDC15
Column: 41598_2018_30325_MOESM2_ESM.xlsx-SuppTable4-Sig_Cytobands-Unnamed_293
Caption: Supplementary Tables 1-4-5

Genes (7): ARSJ MCTP1 NHP2 PLBD2 SEC62 SLC6A17 TMEM201
Column: 41598_2018_30325_MOESM2_ESM.xlsx-SuppTable4-Sig_Cytobands-Unnamed_294
Caption: Supplementary Tables 1-4-5

Genes (6): ARHGAP10 FAAP20 GARIN6 NDFIP1 RBM22 TM4SF4
Column: 41598_2018_30325_MOESM2_ESM.xlsx-SuppTable4-Sig_Cytobands-Unnamed_295
Caption: Supplementary Tables 1-4-5

Genes (5): CENPU FBXO38 FRRS1 RNF130 TMF1
Column: 41598_2018_30325_MOESM2_ESM.xlsx-SuppTable4-Sig_Cytobands-Unnamed_296
Caption: Supplementary Tables 1-4-5

Genes (6): ATAD3C CCER1 CLEC3B PCDHGC5 THAP9 YIPF5
Column: 41598_2018_30325_MOESM2_ESM.xlsx-SuppTable4-Sig_Cytobands-Unnamed_297
Caption: Supplementary Tables 1-4-5

Genes (5): AKR7L PCDHGC4 SLC17A8 TIGD6 TNNC1
Column: 41598_2018_30325_MOESM2_ESM.xlsx-SuppTable4-Sig_Cytobands-Unnamed_298
Caption: Supplementary Tables 1-4-5

Genes (6): LRRC43 MAP9 NR2C2 NUDT12 PCDHGB6 TTLL10
Column: 41598_2018_30325_MOESM2_ESM.xlsx-SuppTable4-Sig_Cytobands-Unnamed_300
Caption: Supplementary Tables 1-4-5

Genes (6): PCDHGB5 SLC4A9 TCP11L2 TMCO4 TNIP3 TRH
Column: 41598_2018_30325_MOESM2_ESM.xlsx-SuppTable4-Sig_Cytobands-Unnamed_301
Caption: Supplementary Tables 1-4-5

Genes (6): LHX8 NPHP4 PCDHGB2 SCD5 SPATA9 UBA7
Column: 41598_2018_30325_MOESM2_ESM.xlsx-SuppTable4-Sig_Cytobands-Unnamed_303
Caption: Supplementary Tables 1-4-5

Genes (5): DNAJB14 GLIPR1L1 PCDHGB1 TSSK1B UBE2E1
Column: 41598_2018_30325_MOESM2_ESM.xlsx-SuppTable4-Sig_Cytobands-Unnamed_304
Caption: Supplementary Tables 1-4-5

Genes (5): ARB2A PCDHGA11 POC1B UBE2E2 WWC2
Column: 41598_2018_30325_MOESM2_ESM.xlsx-SuppTable4-Sig_Cytobands-Unnamed_305
Caption: Supplementary Tables 1-4-5

Genes (7): ADGRV1 BCL2L15 MORN3 NAA15 PCDHGA9 SLC25A34 UPK1B
Column: 41598_2018_30325_MOESM2_ESM.xlsx-SuppTable4-Sig_Cytobands-Unnamed_307
Caption: Supplementary Tables 1-4-5

Genes (5): ABHD18 GAS2L3 PCBD2 PCDHGA7 UMPS
Column: 41598_2018_30325_MOESM2_ESM.xlsx-SuppTable4-Sig_Cytobands-Unnamed_308
Caption: Supplementary Tables 1-4-5

Genes (5): ALPK1 C1orf174 PCDHGA6 PSD2 USP4
Column: 41598_2018_30325_MOESM2_ESM.xlsx-SuppTable4-Sig_Cytobands-Unnamed_309
Caption: Supplementary Tables 1-4-5

Genes (7): CXXC4 KLHL17 MYO1H PCDHGA5 RBMXL1 SLF1 UQCRC1
Column: 41598_2018_30325_MOESM2_ESM.xlsx-SuppTable4-Sig_Cytobands-Unnamed_310
Caption: Supplementary Tables 1-4-5

Genes (6): CEP44 CLRN1 CYSTM1 HECTD4 PCDHGA4 TMEM240
Column: 41598_2018_30325_MOESM2_ESM.xlsx-SuppTable4-Sig_Cytobands-Unnamed_311
Caption: Supplementary Tables 1-4-5

Genes (6): KSR2 MEGF10 PCDHGA3 SETD7 TMEM52 VHL
Column: 41598_2018_30325_MOESM2_ESM.xlsx-SuppTable4-Sig_Cytobands-Unnamed_312
Caption: Supplementary Tables 1-4-5

Genes (5): GATC PCDHGA2 PLA2G12A SPINK7 VIPR1
Column: 41598_2018_30325_MOESM2_ESM.xlsx-SuppTable4-Sig_Cytobands-Unnamed_313
Caption: Supplementary Tables 1-4-5

Genes (5): AADACL4 PCDHGA1 SLC25A31 SMIM3 WNT5A
Column: 41598_2018_30325_MOESM2_ESM.xlsx-SuppTable4-Sig_Cytobands-Unnamed_314
Caption: Supplementary Tables 1-4-5

Genes (5): MMAB PRAMEF5 RAB33B TSLP WNT7A
Column: 41598_2018_30325_MOESM2_ESM.xlsx-SuppTable4-Sig_Cytobands-Unnamed_315
Caption: Supplementary Tables 1-4-5

Genes (7): ARHGAP24 FCHSD1 HCAR2 HNRNPCL1 NBPF6 PCDHB15 XPC
Column: 41598_2018_30325_MOESM2_ESM.xlsx-SuppTable4-Sig_Cytobands-Unnamed_316
Caption: Supplementary Tables 1-4-5

Genes (5): MACIR PCDHB14 PRAMEF9 SNX25 ZIC1
Column: 41598_2018_30325_MOESM2_ESM.xlsx-SuppTable4-Sig_Cytobands-Unnamed_317
Caption: Supplementary Tables 1-4-5

Genes (6): CNBP LYRM7 PCDHB13 PRAMEF10 TMEM119 TTC29
Column: 41598_2018_30325_MOESM2_ESM.xlsx-SuppTable4-Sig_Cytobands-Unnamed_318
Caption: Supplementary Tables 1-4-5

Genes (5): FAM131C MND1 PCDHB12 SLC25A46 ZNF35
Column: 41598_2018_30325_MOESM2_ESM.xlsx-SuppTable4-Sig_Cytobands-Unnamed_319
Caption: Supplementary Tables 1-4-5

Genes (6): PADI6 PCDHB11 PLEKHG7 SLC10A7 XTBD1 ZNF80
Column: 41598_2018_30325_MOESM2_ESM.xlsx-SuppTable4-Sig_Cytobands-Unnamed_320
Caption: Supplementary Tables 1-4-5

Genes (6): DRAXIN PCDHB10 PTPRQ TKTL2 ZNF148 ZNF300
Column: 41598_2018_30325_MOESM2_ESM.xlsx-SuppTable4-Sig_Cytobands-Unnamed_321
Caption: Supplementary Tables 1-4-5

Genes (6): BRPF1 C12orf42 C4orf17 MYOZ3 PCDHB9 SPATA21
Column: 41598_2018_30325_MOESM2_ESM.xlsx-SuppTable4-Sig_Cytobands-Unnamed_322
Caption: Supplementary Tables 1-4-5

Genes (6): AGRN IFRD2 IL31 PCDHB8 PRDM6 QRFPR
Column: 41598_2018_30325_MOESM2_ESM.xlsx-SuppTable4-Sig_Cytobands-Unnamed_323
Caption: Supplementary Tables 1-4-5

Genes (5): ABRAXAS1 C12orf75 FTMT MAPKAPK3 PCDHB7
Column: 41598_2018_30325_MOESM2_ESM.xlsx-SuppTable4-Sig_Cytobands-Unnamed_324
Caption: Supplementary Tables 1-4-5

Genes (6): BLTP1 CFAP73 FNIP1 GPR153 PCDHB6 SEMA3B
Column: 41598_2018_30325_MOESM2_ESM.xlsx-SuppTable4-Sig_Cytobands-Unnamed_325
Caption: Supplementary Tables 1-4-5

Genes (6): C1QTNF12 COL25A1 PCDHB4 SLC35A4 SLMAP TMEM233
Column: 41598_2018_30325_MOESM2_ESM.xlsx-SuppTable4-Sig_Cytobands-Unnamed_326
Caption: Supplementary Tables 1-4-5

Genes (5): KCNAB1 LYSMD3 NAA11 PCDHAC2 RNF207
Column: 41598_2018_30325_MOESM2_ESM.xlsx-SuppTable4-Sig_Cytobands-Unnamed_329
Caption: Supplementary Tables 1-4-5

Genes (6): CBR4 COLQ HES3 PCDHA13 PLEKHG7 SCGB3A2
Column: 41598_2018_30325_MOESM2_ESM.xlsx-SuppTable4-Sig_Cytobands-Unnamed_331
Caption: Supplementary Tables 1-4-5

Genes (6): ACOX2 NUDT4B PCDHA12 PIGY PRAMEF12 SLCO6A1
Column: 41598_2018_30325_MOESM2_ESM.xlsx-SuppTable4-Sig_Cytobands-Unnamed_332
Caption: Supplementary Tables 1-4-5

Genes (5): BAP1 FHDC1 PCDHA11 PPARGC1B PRAMEF20
Column: 41598_2018_30325_MOESM2_ESM.xlsx-SuppTable4-Sig_Cytobands-Unnamed_333
Caption: Supplementary Tables 1-4-5

Genes (5): EID3 EOMES PCDHA10 PRAMEF8 PRRC1
Column: 41598_2018_30325_MOESM2_ESM.xlsx-SuppTable4-Sig_Cytobands-Unnamed_334
Caption: Supplementary Tables 1-4-5

Genes (5): PCDHA7 POU5F2 PRAMEF17 PRMT9 SOX14
Column: 41598_2018_30325_MOESM2_ESM.xlsx-SuppTable4-Sig_Cytobands-Unnamed_336
Caption: Supplementary Tables 1-4-5

Genes (5): AFAP1L1 BFSP2 DDX60L PCDHA6 PLA2G2C
Column: 41598_2018_30325_MOESM2_ESM.xlsx-SuppTable4-Sig_Cytobands-Unnamed_337
Caption: Supplementary Tables 1-4-5

Genes (6): CAMK1 GRPEL2 MAP1LC3B2 NAF1 PCDHA5 PRAMEF4
Column: 41598_2018_30325_MOESM2_ESM.xlsx-SuppTable4-Sig_Cytobands-Unnamed_338
Caption: Supplementary Tables 1-4-5

Genes (5): CGGBP1 GPR151 PCDHA4 PRAMEF13 TIFA
Column: 41598_2018_30325_MOESM2_ESM.xlsx-SuppTable4-Sig_Cytobands-Unnamed_339
Caption: Supplementary Tables 1-4-5

Genes (6): BHLHE40 FPGT-TNNI3K PCDHA3 SH2D5 STARD4 TRMT10A
Column: 41598_2018_30325_MOESM2_ESM.xlsx-SuppTable4-Sig_Cytobands-Unnamed_340
Caption: Supplementary Tables 1-4-5

Genes (6): NCMAP PCDHA2 RUVBL1 TBCK TLCD4-RWDD3 WDR36
Column: 41598_2018_30325_MOESM2_ESM.xlsx-SuppTable4-Sig_Cytobands-Unnamed_341
Caption: Supplementary Tables 1-4-5

Genes (5): C4orf33 CEP120 PRAMEF11 TNFSF10 TRPC7
Column: 41598_2018_30325_MOESM2_ESM.xlsx-SuppTable4-Sig_Cytobands-Unnamed_349
Caption: Supplementary Tables 1-4-5

Genes (5): KIAA1191 PRAMEF6 SLC25A48 SMIM43 SUCLG2
Column: 41598_2018_30325_MOESM2_ESM.xlsx-SuppTable4-Sig_Cytobands-Unnamed_350
Caption: Supplementary Tables 1-4-5

Genes (5): ADAD1 CLK4 GMPS TMEM161B UQCRHL
Column: 41598_2018_30325_MOESM2_ESM.xlsx-SuppTable4-Sig_Cytobands-Unnamed_352
Caption: Supplementary Tables 1-4-5

Genes (5): KAT2B MICOS10 SRFBP1 TENM2 ZFP42
Column: 41598_2018_30325_MOESM2_ESM.xlsx-SuppTable4-Sig_Cytobands-Unnamed_353
Caption: Supplementary Tables 1-4-5

Genes (5): EIF2B5 FAM241A PRAMEF7 ZMAT2 ZNF608
Column: 41598_2018_30325_MOESM2_ESM.xlsx-SuppTable4-Sig_Cytobands-Unnamed_355
Caption: Supplementary Tables 1-4-5

Genes (5): ENPP6 PRELID2 TMEM278 USP13 ZBED8
Column: 41598_2018_30325_MOESM2_ESM.xlsx-SuppTable4-Sig_Cytobands-Unnamed_359
Caption: Supplementary Tables 1-4-5

Genes (5): FNDC10 LIMD1 NSD1 SH3RF2 SLC9B2
Column: 41598_2018_30325_MOESM2_ESM.xlsx-SuppTable4-Sig_Cytobands-Unnamed_360
Caption: Supplementary Tables 1-4-5

Genes (5): CCRL2 DCP2 GMCL2 PRAMEF19 SLC9B1
Column: 41598_2018_30325_MOESM2_ESM.xlsx-SuppTable4-Sig_Cytobands-Unnamed_362
Caption: Supplementary Tables 1-4-5

Genes (5): ARAP3 LIX1 PRAMEF20 UBA3 ZNF827
Column: 41598_2018_30325_MOESM2_ESM.xlsx-SuppTable4-Sig_Cytobands-Unnamed_363
Caption: Supplementary Tables 1-4-5

Genes (5): CCNJL MAP3K13 PPM1K PRAMEF15 STK32A
Column: 41598_2018_30325_MOESM2_ESM.xlsx-SuppTable4-Sig_Cytobands-Unnamed_368
Caption: Supplementary Tables 1-4-5

Genes (5): ADIPOQ CDK11A DOK3 RELL2 TRIM60
Column: 41598_2018_30325_MOESM2_ESM.xlsx-SuppTable4-Sig_Cytobands-Unnamed_374
Caption: Supplementary Tables 1-4-5

Genes (5): PRAMEF14 PRR7 RBM46 RFESD SH3BP5
Column: 41598_2018_30325_MOESM2_ESM.xlsx-SuppTable4-Sig_Cytobands-Unnamed_378
Caption: Supplementary Tables 1-4-5

Genes (5): C4orf46 FAM170A FBXO38 OR4F29 RNF7
Column: 41598_2018_30325_MOESM2_ESM.xlsx-SuppTable4-Sig_Cytobands-Unnamed_381
Caption: Supplementary Tables 1-4-5

Genes (5): DND1 ELMOD2 PCBD2 TBC1D5 TTC34
Column: 41598_2018_30325_MOESM2_ESM.xlsx-SuppTable4-Sig_Cytobands-Unnamed_390
Caption: Supplementary Tables 1-4-5

Genes (5): CENPS-CORT EXOG GPRIN3 LYRM7 SPINK14
Column: 41598_2018_30325_MOESM2_ESM.xlsx-SuppTable4-Sig_Cytobands-Unnamed_402
Caption: Supplementary Tables 1-4-5

Genes (59): ALOX15B ARL11 BCL6B BNIP3L CCAR2 CCN6 CCNC CDH13 CHD1 CLDN23 CLU DEFB1 DLC1 DOK2 ERG ETS2 FOXO1 FOXO3 FOXP1 FRK GABARAP GATA4 HACE1 INTS6 KCNRG LRP1B LSAMP LZTS1 MARCKS MCPH1 MTUS1 MYC NKX3-1 PDGFRL PDSS2 PINX1 PIWIL2 PPP3CC PRDM1 PTEN RB1 RHOBTB2 RTN4IP1 SHQ1 SOX15 SOX7 TNFRSF10A TNFRSF10B TNFSF12 TNK1 TP53 TRIM13 TRIM35 TSC22D1 UFL1 XAF1 ZBTB4 ZDHHC2 ZNF292
Column: 41598_2018_30325_MOESM2_ESM.xlsx-SuppTable5-SCNA_genes-Unnamed_2
Caption: Supplementary Tables 1-4-5

Paper: PMC6110738 (part 3 of 3)
